Paper: PMC4280512
Gene lists read by software from the paper's tables and supplementary files (Rummagene). Names were converted to human gene symbols, whatever the organism studied; row order is not kept.

Column: biology-03-00801.nxml--Symbol
Caption: no preference for palmitoyl-CoA. The properties and tissue distributions of GPATs are summarized in **Table 1**  Summary of GPAT/AGPAT family enzymesGPAT1GPAT2GPAT3GPAT4DHAPATAGPAT1AGPAT2AGPAT3AGPAT4AGPAT5AGPAT7AGPAT8AGPAT9AGPAT11LPGAT1TFZ
Genes (13): AGPAT1 AGPAT2 AGPAT3 AGPAT4 AGPAT5 GNPAT GPAM GPAT2 GPAT3 GPAT4 LPCAT2 LPCAT4 LPGAT1
